Paper: PMC13632142 (part 1 of 7)
Source: Rummagene, which extracts columns of genes from supplementary tables. Genes are given as human symbols even where the study used another organism, and not in the table's order.

Column: 13073_2026_1711_MOESM2_ESM.xlsx-celltype_markers-PIP_mammary_luminal_cell
Genes (1268): IGSF8 H2AJ OARD1 UBTF ARHGAP29 AKR7A2 CHMP3 DAP3 ACBD6 SNAPIN GON4L C19orf25 PIN1 ZG16B MYO1C PSMD9 SYNE4 KLHDC2 PARP1 IRF2BP2 ZNF703 IGFBP5 BOLA1 ANKRD17 SGK3 DBI MGST1 AKR7A3 RPL41 APMAP CD320 SERPINB6 LRATD2 IGBP1 RWDD1 ZC3H13 CTNND1 MSL1 FKBP2 ERBB2 EXOC7 PIP FAM133B TBC1D9 PABPN1 DLG5 AHCYL1 ISCA2 ATXN2 CNPY2 DPM3 FAM162A NCOR1 ENSA RABAC1 TMEM14C YPEL3 AFF4 XBP1 RUVBL2 FAM110A SLC9D1 CMBL CYB5R1 AR MIF UBE3A GET1 C12orf57 ARL6IP4 TFPT SCCPDH RUNX1 BAZ2B YTHDC1 MRPS30 JPT2 TP53I11 MZT2B SMIM10L1 SUSD3 DYNC2I2 FLYWCH2 HILPDA H1-0 PIH1D1 PUM2 LURAP1L IER3 SREK1 DNAJC12 MARCKSL1 MIEN1 AREG MAST4 CFAP36 NUDT4 WIPF2 TC2N NDUFB4 GSE1 EAPP LYRM2 BRWD1 KIAA0040 ETFRF1 ZNF580 AUTS2 TADA3 KMT5B MRPS35 SNRPE CD24 MORF4L2 PTPA NHLRC3 NECTIN2 SRP9 NAPRT MRPL23 PON2 NAA38 CCDC57 MGMT NSMCE1 MED19 ATP6AP1 RNF167 ARFGEF3 GOLM1 FAM120A DNAJB2 BLVRA TMEM223 LAMTOR2 HCFC1R1 HES1 NDUFA5 BAMBI EEIG1 CHMP2A TRIM28 CASZ1 PPP1R16A NDUFV3 RNF19A ESR1 COPS5 KCTD3 MRPL33 MT-ND4 PRDX2 PDRG1 METTL26 PTPRF MXD4 JUN SLC25A39 POLR2J ENAH COPS9 SPR MIDN C1orf56 FOSB CYBRD1 RHOC UQCC3 SELENOP DDR1 YWHAE HMOX2 UQCC5 PET100 NDUFA2 FXYD3 SLC50A1 COX16 SOX4 PNPLA2 RPL31 MANBAL IFT22 FBXO9 BCL2L1 ZMYND8 PAIP1 SUMF2 DAG1 TWF1 SELENBP1 MLEC ARL16 ZNF281 ANAPC15 S100A13 SSBP4 CA12 PFDN6 NOL3 USE1 MTHFD2L MRPS21 MZT2A BCKDK REX1BD PLK2 AFF3 SRI MYG1 MAP3K1 H2AC25 SHTN1 SYNJ2BP SPCS1 UBE2G1 FOXO3 DAAM1 CIRBP NEDD4L RPP25L FAM174C RPL8 ZMYM2 SPINT1 DDB1 MUC1 RAB27B PRKAG1 ADNP KHDC4 MT-CYB UQCR11 NUDT2 TLK1 BAG1 CCNI PPCS RPS5 CUTA MKLN1 CRIP1 BAZ2A GSTM3 RABEP1 DECR1 RPL19 PARD6B MRPL24 PCBD1 HIPK2 DPP7 AFDN MT-ND1 ARFGEF1 DCTPP1 DNAJC4 FLOT1 AP1M2 CANT1 PPP4C PYM1 KAT6A MCRIP2 TMEM50B PMVK HMG20B DDX17 NUCB2 MTIF3 PEX2 ELF3 CERS4 ATP6V1G1 NINJ1 TMEM106B BNIP3 EFNA1 VEZT FOXA1 INSR RAB11B GOSR1 BECN1 ZNG1E DSTN DENR GALNT7 PLAT CETN2 PRSS23 SMIM26 MRPL21 UBE2W UBR5 CUEDC2 SEC22C COQ4 CTBP2 LGALS8 MKNK2 RHOD DYNLRB1 CD151 RALGPS2 FOS STARD10 RAB11FIP1 COMMD3 SRARP AGR2 TOMM20 BOD1 H3-3A SCOC BRK1 NICOL1 MRPS26 PTRH1 NDUFB7 SDF2 RPL13A ATP5MJ RBCK1 DHX29 ZNF217 ABI2 MYLIP DDIT3 IP6K2 LDAF1 CRLS1 ROGDI ZDHHC4 PLGRKT CD2AP RNPEP ARSD SDHC MRPS23 COPZ1 SCD NIPSNAP2 FUNDC1 RASSF7 RB1CC1 HINT2 COX7C CD46 SNRPD2 COMMD7 QPRT AZGP1 IKBKB CYTH2 GALNT6 TRAPPC6A WEE1 AFTPH RPS18 MBTPS1 PPP6C HOXB2 NENF METRN SPTAN1 CREB3L4 CENPX NBEAL1 TFAP2B NUDT16L1 LONP2 DCXR AKAP1 ZNHIT3 TRMT112 STUB1 PRR13 DDRGK1 TMEM219 ZFYVE21 SELENOM ECHDC2 NHSL3 SMDT1 PLA2G12A BICDL2 CCT2 GRINA FARP1 LTAP1 NDUFS4 CCDC74A EIF2AK1 DNAJC1 PSENEN PPDPF CFAP298 MICOS10 CSNK1A1 SLC38A2 TAF10 TPBG GANAB NBN RPL12 GLO1 CHD6 MRPS34 PPM1A CHPT1 PCYOX1 CANX ELOVL5 CDH1 COA8 BIK PREX1 FBP1 ZNHIT1 ZNF32 DCPH1 SLC44A4 GOLM2 KAT6B EMC10 EHMT1 DHCR24 PCM1 GDE1 SHARPIN SLC12A2 CACUL1 SEC16A CBX4 TMED7 TMBIM6 ARID1B NPEPPS CSAD SMAD5 NDUFAB1 SAYSD1 TMEM160 MAPK13 NDUFAF3 DNALI1 KRIT1 KDM5B TOR1AIP2 ATP5F1D ARHGAP35 WDR83OS FLAD1 PHF14 PATJ ARMCX3 ATXN7L3B SMIM19 TTC3 COPS7A AP1S1 NDUFB9 CISD3 KCNE4 SKP1 CPD NAT1 EVA1B UFC1 EMC4 ACLY A1BG PIK3R3 SYNGR2 TMC4 NDUFB11 UQCRQ QDPR ARL3 P4HTM PGRMC2 HSBP1L1 RAB14 NUMA1 VPS28 CLTC ZFTRAF1 PEX11B JARID2 SEMA3C TIMM17B MAZ NME4 TMED10 MFF GLUL SLC25A1 NUDT3 ARHGEF12 TOP2B MT-CO2 PJA2 COX20 USP22 TCEA1 PARK7 NDUFA7 CRIP2 RAB25 PTGR1 AGR3 ATP6V0E2 SERINC2 MRPS14 SURF1 IRX2 ACAA1 CTTN TSPAN15 DDAH2 BEX4 RERE GSTO2 NHP2 TTC39A SMARCC2 DPY30 TAOK1 HSPE1 TULP4 CERS2 PCMTD1 AKAP8L DENND1B RNF10 LIMCH1 HSPB1 AAMP HSPA1B IDH1 LDLRAD4 ADAM15 SRP14 MUCL1 DEGS2 ANTKMT RPS15 PPP2R5A ZNF552 MBOAT2 ACSL3 SPINT2 RAB2A TP53INP1 GAMT GRB7 IFT20 NR2F2 H2AC6 TTC19 AFMID ZNG1A NAXE MRPL57 EGR1 ETNK1 ATRAID EXOSC4 SMIM22 TMEM101 AMZ2 BRD3 CHP1 KIF9 SERINC1 RBPMS ANAPC11 TBL1XR1 NSD3 RNF11 OGA GOLPH3 YWHAZ LCMT1 NDUFA8 MEAF6 CLU SLC39A3 RNF7 TSC22D1 ATF3 RMND5B PRSS8 ATP5F1E CHMP4A NDUFA10 MAP1LC3A MOCS2 HMGCS1 YIPF3 THUMPD1 NT5C MGAT4A ARFIP2 TUSC2 MPG GRAMD1A BCAS4 UHMK1 EDF1 SLC7A2 RPL23 TNRC6A IRX3 MAGEF1 BTG2 KDM4B CERS6 GFER SECISBP2 SREBF1 TSR2 SMARCE1 CCDC186 AP2A1 SAT2 GID8 ICA1 SUMO1 COX6C AURKAIP1 MED13L BCAM SCGB2A2 NUPR1 ATP1B1 SDR39U1 NBDY PRKAR2A MIDEAS KIF22 AHNAK C1orf35 SERTAD1 TBCA C5orf24 MAPT SPDEF ERBIN PTOV1 LYSET TEX264 SLC25A4 OXLD1 DHRS4L2 AKAP9 BAIAP2 BST2 PILRB CEP15 PLEKHF2 SERP1 THSD4 BET1 MRFAP1 IGF1R CD164 EEF2 NHERF1 MTX2 RBBP6 RPS26 NUDT14 SLC38A1 POP5 MTA1 DHX30 LLGL2 TLE3 RAB18 PAK4 TNRC6C RAB17 TM2D1 PIN4 CTSF MRPL41 DPM2 VPS25 ECI2 MMP24OS SCGB1D2 RPL23A NDUFB1 POLR3K SWI5 AIG1 PEBP1 NDUFA3 NDUFB3 NDUFA11 ANKRD30A CIB1 CEBPZOS RPS14 TMEM134 FBXL5 CD2BP2 ARID4B KRTCAP3 SMUG1 PIGC KRTCAP2 TMEM179B FBXO21 TIMM13 TRIM8 UBE2H SLC2A4RG TIMM10 ZNF587 TMEM256 CAMLG PNPLA4 CRACR2B NME3 ZKSCAN1 SLC39A4 RTN3 GTF2H5 C5orf15 DICER1 RNF139 SYPL1 MARCHF5 IL6ST ELOB TMCO1 TCEAL3 MT-CO1 ZNF91 COMTD1 IARS2 UNC119 TSPYL1 CDK12 MRPL54 C17orf58 GPR160 CLNS1A TFDP2 ATP5ME LRRC26 SPOP GLYR1 PKIB MRPS16 PIGT TSNAX JTB NAPA ATRX POLR2K SVIP TMEM230 SSR2 CHID1 MYB MSRB2 MCCC2 MED29 SMIM30 TCEAL4 PRRG4 RAB13 PBX1 ASAH1 RPL26L1 FTH1 NDUFAF6 FSIP1 RGL2 CITED2 HIGD2A SORD ZMPSTE24 BTF3 COX6A1 MIMS2 DNAJC19 JOSD2 COXFA4 LENG8 RUSC1 MRPL42 VAMP8 LRPPRC REEP5 YBEY ECI1 PCGF2 POLR2L SCAMP3 ARHGAP32 AKT1 C1orf21 ATP6V1H FNIP1 DYNLT1 LRRC58 ZSWIM7 PTK2 TMED2 GLOD4 CHMP4B SCAND1 REEP6 FAM53C GFUS HAGH NDUFS8 GADD45G FLNB HEBP1 MTLN MGP JKAMP RPS4X SMS BEX3 CCDC6 CRB3 HSD17B10 ARF5 KRT18 ALCAM SLC39A6 EEF1D PTRHD1 SPSB3 WDR13 PHF20 RASEF CAMK2N1 SPOPL ERGIC3 TJP1 ZBTB44 NQO1 HMGN1 GADD45B HACD3 COA3 NIT2 MTX1 NUDT22 GPATCH2 CPEB4 ANAPC13 TM7SF2 CAPRIN1 TMBIM4 TMA7 ABHD14B LAMTOR4 AP2B1 SAR1B EFHD1 ASH1L GATA3 N4BP2L2 UQCC2 TFF1 KMT2C BMI1 GPAA1 H1-2 FNBP1L PPP1R35 CXXC5 KCNK6 ECHS1 ASPH IFT27 NDUFA13 SUCO NDUFV2 PCF11 PIGX REPIN1 TRA2A FAAP20 NPDC1 TTC14 CRABP2 IMMP1L CXCL14 MVB12A POLDIP2 LASP1 RPL10A TXNDC17 MRPS28 PAWR HNRNPH2 CCND1 RAB1B AKT1S1 CDK5RAP3 GOLGA2 ATP6V1D FIS1 PPA2 WWP1 VEZF1 SHROOM3 G6PC3 MRPS33 VAV3 RSF1 PRDX3 SNRPN SMIM7 JUND XIAP PLAAT3 NDUFB2 FAM204A ERGIC1 FASN PAFAH1B3 TMEM14B UBL5 CCNG2 MACROD1 PYCARD MDK RPL36 AAMDC SMIM29 TSC2 TCEA3 NDFIP1 GPX4 CLCN3 IMPDH2 RPAIN MRPL43 MMAB MLPH ERH MSI2 MAGED2 ABCD3 CPNE3 FHL2 PDPK1 PTPMT1 NDUFC1 CTBP1 SLC4A7 RHOBTB3 TCEA2 CFAP68 ATOX1 KRCC1 POGZ NDUFB10 GFRA1 TMED3 MRFAP1L1 VMP1 ZDHHC24 NEU1 PANK3 PNKP S100A14 NFIC ADSS2 KIAA0319L CELF1 ARF3 TMEM254 SMIM15 TFAP2A SKIC8 CLDN7 LIMA1 COX7A2 TMEM9 TMED4 NCKAP1 DSP RHBDD2 PRDX5 TCIM RSBN1L BAD NUBP2 WDR6 LAMTOR3 EI24 ZCRB1 NDUFC2 RMND1 MINDY2 TMEM25 SUCLG2 GPR108 KTN1 MLST8 HAPSTR1 MRPL28 SERF2 MICOS13 CSNK2A1 CHLSN KRT19 RERG LSM4 SRPK2 INO80E CARD19 HOOK2 ZFP36 PSMD10 RPL14 SERTAD3 IER2 QSOX1 RTF1 BORCS7 SELENOT MAP7 PLEKHJ1 RBM3 FOXP1 NUFIP2 PCMT1 PRLR SDCCAG8 APLP2 DUSP4 RHOB ZFAND6 SIGIRR RAB4A UGDH RBP1 MYO6 VAMP2 PRXL2A FASTK NEBL RHOT2 STMP1 ERBB3 SRSF6 TBX3 POLR2I ZNF652 ZBED11 COX17 EVL TPD52 DNPEP PLPP5 ZNF428 PRPF6 SNRNP25 SLC33A2 SEPHS2 TMC5 SH3BGRL NDUFS7 TOB1 TSPAN13 STX16 TMEM41B SLC35A3 SCAMP4 DPCD POP7 SLC40A1 TRPS1 CHCHD5 GOLGB1 RBM47 OCEL1 ALKBH7 BSPRY MRPL45 TMEM9B NFIA MT-ND5 MORN2 SLC25A36 SIAH2 DYNC2I1 SUGP2 C1orf122 MRPL55 RAB5B TNNT1 CNFN MLLT6 PNKD BLVRB NEDD8 TUFM TMEM14A UGCG AZIN1 LAGE3 SUDS3 HEXIM1 LSM1 KANSL1 TFF3 CLDN3 EIF4B FKBP4 CCS KRT8 TTC17 CD9 DCAF10 TPD52L1 SYAP1 XAB2 BSG PDCD4 SEC22B HBP1 ATP5MC2 ROMO1 WDR26 GTF2I ITPA ARID1A DGCR6L ZMYND11 TMEM87A UQCR10 MKRN1 NET1 COA5 NMRAL1 NTPCR HSPA1A PPP1R11 EZR HIGD1A H2BC21 DCAF6 DALRD3 EPHX1 TMEM181 EFHC1 SCP2 MARCHF6 GATAD1 WASL KRT7 IGFBP2 SPTY2D1 ESRP1 FMC1 CYB561 FAH CHCHD1 SPIN1 SLC44A1 NR2F6 RNF5 ATF6B SLC35E1 TMEM205 BLCAP ATOSA PDCD6 MBOAT7 MTA3 NDUFAF8 AHCY GGPS1 UQCC4 SCUBE2 PTP4A2 IRF2BPL IFT43 NFATC3 ELAPOR1 FAM120AOS HDHD3 TCEAL1 GSPT1 BZW1 LYPLA1 CYB5A TPRG1 ACBD3 TCEAL8 FBXL15 LRBA PDXDC1 GIGYF2 EIF3H ERG28 AKT2 DYNLL2 FDFT1 RAC3 RPS11 RETREG2 COQ7 COX8A MPC2 COX14 BHLHE40 MRPL20 ARRDC1 MB PGLS ISG20L2 SCARB2 ADIRF NABP2 SELENOW PRRC2B SELENOH YIPF6 PLAAT4 STRBP PDZD11 MCRIP1 PHPT1 TMEM141 STC2 TCAF1 SSNA1 TRPT1 RPL18 C11orf58 ZNF664 BROX PLPP2 PIGP JUP MRPL13 ABHD11 GPRC5A ZNF24 KGD4 TRIB1 MGST2 KNOP1 TRAF4 SMIM14 FAM174A MDM4 TSTD1 GUK1 ELP2 MT-CO3 HEBP2 MAGED1

Column: 13073_2026_1711_MOESM2_ESM.xlsx-celltype_markers-Endothelial
Genes (1650): CFDP1 PTPN11 DNPEP ZCCHC10 ATP1B3 PRKD3 MCMBP TMEM50A CHIC2 DDB1 FADS3 COL15A1 DDX56 HNRNPD ANGPTL2 SLFN5 UTP11 TINF2 EIF1B EEF1E1 PRCP HPCAL1 NAA50 KIF5B PARVB NIP7 GIMAP4 NASP CSRP2 APP RAN TAOK2 CCN1 GNAI2 LDB2 MED19 MAP2K3 HNRNPA2B1 VWF PTPRE UBE2Z PRELID1 TSPAN7 NANS HTRA1 RAB5C TOPORS SERINC1 PHACTR2 PES1 CCDC12 ARFGAP3 GIMAP7 YPEL5 PSMB6 CCDC85B PPP2R1A MYLK ARHGEF15 MARK3 TOX4 EFCAB14 GRB10 LARS1 NOC2L THRAP3 SDF4 TGM2 RNF10 TGFB1 RAF1 PNN SEC62 PTPRM ZNF267 COL18A1 DKC1 EIF3M NAA15 RAB11B LAMC1 CMTM8 PRPF31 DUSP23 CXCL1 KLHL21 ADGRF5 HAPLN3 DHX15 FNBP4 THBS1 RELB RBM8A IFNAR2 TJP1 RPIA UTP3 RAPGEF1 BCAR1 WWTR1 MSX1 RAP1A GPATCH4 RAMP3 YWHAH SINHCAF NUCLEOLIN TCEAL9 PPP3CA ITGA6 U2AF2 CNKSR3 LEPROT HLA-B FBL TSPAN13 ARRDC3 LDHA PPP2R3C VGLL4 JAM2 CYTH2 CDK11B NRN1 MCAM BCAM FGFR1OP2 TMED9 ARL2 RERE MAP1S PEA15 MACF1 AKR1B1 FMNL3 HSP90AB1 PRKAR1A HLA-A RAB21 IARS1 SEC14L1 CDH5 IFNAR1 UBE2G2 PHC2 SLC2A3 SLC35B1 PMEPA1 PTPN1 ORAI2 PDE4B NDRG1 ACTR1A LAMTOR5 WIPF2 TLNRD1 ADIPOR2 SNRPF YAF2 RIPOR1 RRAGC SASH1 RBM7 PRSS23 ARHGEF12 TNFRSF10B MEF2C EHD2 MED28 THOC6 TXN ABT1 ALG13 SZRD1 PBDC1 BMS1 XRCC5 CDC42BPA HBEGF GRWD1 ZNFX1 DNTTIP2 TFPI ELK3 RBP7 PLK2 COPB1 NRAS SNRNP70 SURF4 HYCC1 FAM241A BCL7B ARPC2 SYNJ2 UBR4 ATP5F1B GFOD1 F2RL3 ADAMTS1 TXNDC9 CHD1 PAPOLA DNAJA1 CASP4 GNAQ HYAL2 BCAP29 EIF4G1 TMSB4X PRRC2B NXT1 DDX3X GABPB1 MTUS1 POLR1H RHOA KDM7A CCNH UACA CREB3 SRSF1 SLC25A3 CTSL SDHD KLF2 GLA ZC3H15 SERBP1 LRRC8C RPL7L1 PHF14 TRIM44 SHC1 TAF1D PSMC6 HERC2 RRP15 SLC38A2 PIK3R3 ELOVL1 TRIM22 COPS3 DNAJC3 BAG3 MPHOSPH10 SCARF1 SRGN UBE2J2 TUBA1A ERBIN CORO1C EIF4E KLC1 EIF4A1 CYP1A1 SLC7A1 SECISBP2 HNRNPC PSMC2 ADCY4 PSMA5 PSMD9 JAK1 HOOK3 AUP1 DYNC1I2 PFKP IMP4 CEBPD CHD9 UFM1 ABL2 FRG1 COL4A1 ZFR PSMB1 CCDC59 ATP2A2 CCNL1 TNFAIP2 ANKRD11 SDAD1 PSMC5 CLIC4 NR3C1 FKBP11 CLEC14A RNPS1 CCDC174 PSMD7 SNRNP27 KMT2E EIF5 APOL3 SPARCL1 EDN1 COPS2 PSMA4 WDR82 RBMS1 ASNSD1 CD93 UBXN1 ATF6 PLIN2 SPOP ITM2B SKIL IFITM3 ZFAND3 VIM GABARAPL2 ADAM15 PRRC2C UBE2E1 PRPF8 RPGR RAB1A FURIN UBE2B EIF4E2 CSNK1E EFHD2 MAX CDK17 CA8 UPP1 GOSR2 BOD1 NNMT GIGYF2 HGS TOMM5 CCT5 UBB PRP4K CNOT4 SEC13 ZNF326 EVA1C CFAP20 KLF3 ROCK2 MBNL1 ITPRIP IFI16 NHERF2 ACKR3 TARS1 SPAG7 SMARCD1 PNO1 MIDN NFKBIA DAB2 MYCBP2 PCYT1A TCERG1 UFD1 NCOA7 CWC25 TPM4 PSMD6 ADAM17 YWHAE STING1 GNG11 PTPRK CDC123 CTNNAL1 TBC1D15 TRAPPC4 CTDSP2 APOLD1 ARHGAP29 NRIP1 UQCC4 B4GALT5 RCAN1 CAMTA1 RHOB UPF2 DNAJB12 PLEKHO1 ARID5B CELF1 GTPBP4 RAP1B SOX18 DNM1L TCIM COX7A1 PXN ID3 HNRNPU ZFAND5 SYNCRIP TUBB4B NID1 POLR2C EIF3J DPM1 KDM6B SPTBN1 CD36 CD63 SMAD1 RIN2 DRG1 EGFL7 PFDN1 DIPK2B IMMT SELP BCL10 OPTN GNA13 HSPA9 KEAP1 HMOX2 CCT2 PFKFB3 RAD23A ILF2 ETFA CREM LYRM4 COL4A2 MAP3K11 RAB13 SRRM2 PDGFB RASSF1 ARF1 SLC4A7 TNPO1 CCNL2 CYSTM1 DNAJB14 EEF1B2 CAVIN3 BID NT5C3A CBR3 WNK1 HLA-DRB1 MPDU1 TMEM109 LYSMD2 PWP1 AK6 DNAJC2 FSTL1 FRMD4A SELE SELENOS RALB ADAMTS4 UBE2D1 C5orf24 TOR1A YARS1 CDC42EP1 CD320 CRBN BACE2 FEZ2 LMNA LAMB1 CREBRF CLDND1 COPRS MECOM TAF15 KCMF1 SULF2 BAZ2A RASIP1 FOSL2 SPTAN1 SMNDC1 DIMT1 ZNF385D HIPK3 CXCL8 ELF1 ZNF644 NFIB ABLIM1 CFLAR TUBA1B RSRC2 CCNY ATP6V1E1 PIM3 ABCE1 PCBP1 FERMT2 EIF3I FNTA KDR UBE2N YY1 PHF5A COPS8 SPPL2A TRIOBP SRP19 FZD4 SRPRB PPP2CA FLT1 IFT57 UBE2A PODXL ITGB1BP1 PSMB8 HSPG2 MAP4K4 SRSF11 HNRNPA1 SPTLC2 DCP1A ACKR1 KHSRP ANXA7 ROBO4 CHMP1B TMEM170A NCKAP1 PITPNA VPS37B YIPF5 PRNP PPP2R2A GOLIM4 ST3GAL1 MPRIP MTRF1L AFDN PPP1R15A SF1 TIMM44 ICAM2 C14orf119 BORCS7 ANXA5 CTNNBL1 PALMD FXYD5 TM9SF3 NOP53 DEF8 ACIN1 TAF9 STAT3 MRPS2 ANKRD28 TRIP10 YWHAG FUNDC2 SEPTIN11 TARDBP ISY1 TMEM184B PTTG1IP OTUD4 WDR43 SOD2 AHR PFDN2 PTMA GNG5 PSMD13 PDLIM7 RBM25 CD200 ARID5A DUSP5 RAPH1 RBM39 RASAL2 CCT3 CD55 NPDC1 ODF2L HLA-E IGFBP4 KLF6 EIF5A CALD1 PSMC1 DOCK9 PELO LUZP1 UBE2L3 DLC1 SLC25A33 ROCK1 SRSF5 RPS6KA2 MPZL1 ZC3H13 HK1 NRP1 ZDHHC3 RTCB ARHGDIA GNAI3 CTDSP1 UBE2D3 LRRC8A RBM28 RDX USP47 CSNK1A1 MCFD2 CYB5R3 CALM1 FAM43A NIPA2 SRRT HTRA2 DAZAP1 ZNF281 PRPF38B ANXA1 PCGF2 EMC6 UBE2E2 YTHDF2 MYL12A PHAX SSRP1 ABCD4 SMAGP SLC1A5 LIMS1 RTN4 ZNF207 OSER1 IL32 PLEKHA3 SMTN MGLL NIPBL SH3BP5 RAB32 GSPT1 RSU1 VCL CPNE8 CEBPG TMEM126A XAF1 TRIB1 RNF115 SERPINH1 ATXN2 LIMS2 PIK3C2A TOMM22 URM1 GARRE1 WDR13 SCAF11 HNRNPAB SOX7 SYNPO RPL36AL SYNE2 LARP6 UGCG ITGA2 SLC9B2 ITPRID2 DNAJB6 TRIB3 BLOC1S2 ADM VASP RIT1 SELENOF CAPN2 HNRNPR ITGB1 ARPC1B SRSF10 CDC5L TAOK1 HNRNPK RBM4 NSRP1 LBR NOLC1 BIRC2 PAFAH1B2 FABP4 MSL3 CCDC50 SLU7 VAMP5 NIFK CCT4 C8orf33 FUS ITGA5 YTHDC1 SPART ASAP1 CCT8 HSPD1 HDAC2 DCAF13 RAB7A TMOD3 MGST2 TRIP12 RPL9 USP12 G3BP1 HNRNPA3 SP100 DIAPH1 TRMT10C RFLNB IGFBP7 XRN2 KATNBL1 YES1 ESF1 BNIP2 GADD45A E2F4 RABGGTB CLINT1 NUTF2 MYO1B TNFAIP8 SAV1 RHEB TBPL1 QKI INHBB MAST4 GNL2 GBE1 DAAM1 JMJD1C CUX1 PDCD6IP MGAT2 MAGI1 MEDAG RPF1 NAP1L1 IFI27 STC1 DNAJA2 IRF1 MAP7D1 RNH1 SEPTIN7 CSRNP1 RALGAPA2 RPS6KA3 YWHAB AKAP13 BCL2L1 ELAVL1 SRP72 HNRNPH2 CNIH1 PDK4 ZBTB20 PLPP1 HNRNPDL STAG1 SH3BGRL3 GIMAP1 GPR4 LHFPL6 LTBR PRDM1 HIP1 TAX1BP3 SPARC RALA NFE2L1 PDS5A PLSCR1 HIF1A RBPMS LSM6 EID1 AMD1 MRPL32 HNRNPA0 ADGRG1 WSB1 DESI1 TSC22D2 HLA-C PIEZO1 SNX9 PUF60 ORMDL2 ADGRL4 SPHK1 CLU GSTO1 CEP170 MAP1LC3B CELF2 VAT1 EIF5B XRCC6 ERG TM4SF1 RYBP MT1A SF3A3 NTAN1 MED4 BCL6B STOM IL6ST FRYL ARPC5L EIF3A ANKRD12 GMFG SMAD5 ANKRD10 DERL2 FLI1 MGAT1 PSMA7 LMO2 GADD45B EMC8 ARFRP1 ADSS2 GABARAPL1 A4GALT MOB4 CUL1 DUSP11 ISG20 MBNL2 SBDS TRA2B TSPAN4 TGIF1 BTF3 NFKBIZ CNST RSL24D1 NOB1 DYNC1LI2 ELL2 GIMAP6 SOCS2 BTG3 UBC MSN ABCF1 ESAM EHD4 ARHGAP31 CX3CL1 SQSTM1 PCDH1 SLK BRD4 ATRX MAP4 PSMD1 LAP3 FUBP1 SSH1 IFITM2 GSN WAC EPAS1 AIDA PLPP3 LPAR6 SNRPB TPT1 PNRC2 NOTCH4 AKIRIN1 HMOX1 SRP14 SNU13 CRK HEY1 FKBP1A RHOG FLOT1 SNAI1 PPM1G RPL34 EIF6 INSR GHITM KPNB1 ERICH1 ADD1 CDC73 FYRD1 VWA1 SRPRA BTG1 EXOSC6 ID1 PPP6C SPAG9 NOL7 SRSF7 HSP90B1 ACADVL STIP1 CDH13 SAP30BP ATP2B1 SHFL GFM1 PRXL2C ICAM1 IL6 WARS1 TACC1 RBM42 CCL14 DNAJB11 HIPK2 S1PR1 OLFM1 NDUFAF4 ATF4 IER3 KIAA1143 CHD7 RAMP2 PITPNC1 ADRM1 H2AZ1 RGCC MYH9 FABP5 CDC42BPB DDX18 RRP7A FYN PLRG1 SUSD6 PSMD14 MYO1E BAZ1A NFKB2 CIAO2B TIMM50 GNG12 SELENOK EFNB2 TXNIP PITPNB ELMO1 HARS1 APLP2 POMP CLEC2B RBM3 YBX3 ECE1 CLIC1 CLIP1 MCUB ENTPD1 MOB1A CREBBP PAK2 MRPL17 BOD1L1 TSSC4 SAR1A IPO5 EIF4H RGS3 PSME3 TRIO SAE1 TIE1 MYC NOP10 CMSS1 BTBD7 KLF4 ELOA TIMP3 ACOT9 SNRNP40 ANKLE2 ITSN2 C11orf96 KAT6A RAB5A TFPI2 RBM17 CCDC47 COQ10B HNRNPF HECTD1 BYSL ELF2 SWAP70 PPP2CB CASP3 KTN1 POLR1C JMJD6 MAP4K5 CAV1 RANBP1 GALNT18 MAT2B CDKN1A DPH3 STX12 CYYR1 RARS1 SMAD3 ECSCR DDX39A IFRD2 IRF2 PKP4 RRAGA ATXN3 MYO10 NRP2 MTHFD2 PSMD11 FNDC3B CYTH1 DDX54 JARID2 RELA BCL3 WDR46 ACTN4 BAG5 CAPZA2 SEC23A SLC30A7 TRIAP1 MTLN PPP4R3A PLK3 UTRN EXOSC8 TMBIM1 EPN1 PCDH17 UBN1 PPP1R2 AIP SPATS2 MEF2A EDNRB TCP1 DENND5A RNF145 CXCL3 IFITM1 EIF4EBP1 NAA20 GNB1 AKT3 WBP4 KBTBD2 AGO2 HDAC7 PRPF19 NUAK1 MALL RPF2 SFSWAP RO60 RPN1 OAF ATL3 C1orf52 TAP2 IVNS1ABP ZYX PSMD12 RRS1 DDX1 NSFL1C PDCL3 CDC42 NES CCL2 RB1 METAP2 ELOC CNOT9 EWSR1 TSG101 CARS1 CDC27 DPYSL2 VMP1 HNRNPM UNC50 AK2 SENP6 CDC42EP3 ZNF800 MRPL33 RIOK1 CDC26 SVIL WTAP ACTR3 PNP NARS1 ILKAP GPX3 ASRGL1 GLTP DUSP6 GBP1 ATP1A1 MAPK1IP1L SPRY2 NUMB CAV2 EMC7 PA2G4 TMEM259 IST1 SPG7 PSMC4 WDR18 SRSF4 PXDN TMEM204 TMEM43 TDG SERPINE1 NR2F2 MESD IFNGR2 SRM LARP1 MRPS22 IKBIP ETF1 STK25 MECP2 CD34 TIMM17A KPNA6 SQOR TERF2IP SLC39A1 STX5 DYNLT3 PLEKHA1 BDP1 SMC3 MAPK3 TMEM165 AIMP1 TAP1 CDC50A BIRC3 NAMPT LGMN BCCIP UTP18 NFE2L2 NFAT5 PLS3 UBE2K CNN3 CSNK1D RBM22 MAFG SNRPB2 SMARCA5 MANF SRSF6 PARP14 LATS2 DDX24 ARL2BP PTPRB CBFB AIMP2 PSMA1 ATP13A3 FILIP1 SPTLC1 SFPQ PPP4R2 PURB NOP58 ARL4A TIFA ATP6V0E1 DEGS1 RAC1 DFFA PSMA6 EMG1 TM2D2 LRRC59 NOTCH1 TGFBR2 BUD31 NDUFA12 KCTD12 NUCB1 GLRX3 FNIP2 SH3GLB1 MRTO4 PUM3 COX16 GADD45GIP1 CD2BP2 TNFAIP1 IL1R1 BMPR2 CALCOCO2 PPP4C ENG DNAJB9 TMEM18 SAFB SUPT5H DNAJC8 ZEB1 WDR74 RNF11 ENO1 PTPN12 NKTR ZNF22 PHACTR4 PDLIM4 TEAD4 SUN1 SERTAD1 WDR33 SUGT1 PLEC CTTNBP2NL GNB4 CEMIP2 BECN1 PICALM CHORDC1 CNIH4 CD74 TM4SF18 TRIM27 PSMA3 ITGAV PNKP EMCN SMIM12 ETS2 HEG1 IPO7 CRIP2 INSIG1 CAVIN1 KLF7 CXCL2 MAP1B FAM177A1 CHMP4B NEMF NR1H2 EIF2S2 YPEL2 TMED5 DBN1 PAFAH1B1 PTPN14 PML ZFP36 UBQLN1 CD40 CYP1B1 PDCD5 TMX1 NDUFAF2 ADAMTS9 DHX9 ITGA1 PDLIM5 SDCBP MED31 SNCG SREK1IP1 SEPTIN10 PEF1 GASK1B A2M C1QBP PPIB DDX52 EBNA1BP2 KLF10 SLC3A2 ASPH WDR1 ZC3H12A GTF2F2 RPL17 DYNC1H1 YBX1 RBM5 CSNK2A1 CTDNEP1 TOMM40 CHMP5 PRMT1 ALKBH5 AKAP12 TCF4 GOLT1B KITLG HMGXB4 PSMB7 NOSIP MAPRE1 VAMP3 AKIRIN2 PTS JAG1 PTK2 HLA-DRB5 CBLB LAMA4 TSPAN3 CDC37 AQP1 SAT1 SLIRP PTBP1 CCN2 CCT6A KANK1 GNL3 PKIG PLXND1 MYL6 VAPA MMP14 RSBN1 DNAJC7 LMCD1 SPRY1 CDC42EP2 MYDGF TSC22D1 ARGLU1 MORF4L1 MYCT1 TXNRD1 SEC61A1 HHEX SERPINB6 CLK3 FOSL1 ARID4B PDLIM1 TSPAN14 SNRPD1 IL3RA PPP1R15B PLXNA2 PHLDA1 HNRNPH3 TTC19 MED24 UBE2J1 SNW1 TNFRSF1A PELI1 HNRNPH1 SH2B3 PLEKHB2 TBC1D1 SRI TMEM255B SNRK TUBA1C MLXIP AATF LYAR ITPRIPL2 ACVRL1 FRMD4B BCLAF1 FAM3C GNL1 MCTP1 CCT7 PSME2 NFKB1 ADAM10 BAG6 CD59 CLK1 MT2A SON NECAP2 PPFIBP1 CSF3 GATAD2A NMT1 GGNBP2 NRBP1 IK RAB6A PSMC3 RNF126 TAGLN2 TIPARP ZDHHC9 TINAGL1 PURA SCML1 INPP1 NELFE SETD5 ITM2A SOCS3 TGS1 HERPUD1 DYNC1LI1 RFK NEDD9 IFRD1 FBXO11 PPP1R18 CGGBP1 GAR1 SAFB2 CTNNB1 EIF4A3 POLR1F ARIH2 GJA1 HBP1 HSPA8 NPM1 MYL12B CCDC82 HDGFL3 SYPL1 FGFR1 POLR2A TMEM243 CD151 ALG2 PNPLA8 USP34 SHOC2 ILK MAGOH RHOJ EIF3D MCF2L RASD1 TMEM70 THBD IGFBP3 ACTN1 RAPGEF5 IWS1 SLC7A11 MRFAP1 NOP16 TNFAIP3 GLS SRSF2 WASF2 BZW2 REXO2 MMRN2 TMEM11 NGDN KARS1 RPS17 SHISA5 IDH3B CLDN5 CARD8 SNAP23 AHSA1 SPCS3 STX4 TPM3 RPL26 DDX5 CNRIP1 ZBTB16 RP9 RHOC NCK1 ZPR1 TES MTPN SETX LACTB C1orf54 C1orf21 TLN1 CDV3 GRAMD1A PAK1IP1 CMIP ZNF830 SREK1 TMEM273 LUC7L BLOC1S6 CTNNA1 RNASE1 RILPL2 HSPA5 BFAR TNIP2 DDX6 PLVAP TOP1 RRP1 AP1S2 MOB2 EIF2S1 BZW1 TXNL1 MIER1 ANGPT2 ETS1 ZNRD2 SMU1 SNTB2 MAFF ARHGEF2 INO80C LBH TSHZ1 NXF1 MAP2K1 KRAS MRPL50 STARD3NL CALCRL KLF9 EPC1 RCN1 FYTTD1 DDX21 DCTN6 FLII TAF7 TUBB6 PLEKHG1 PMP22 SHROOM4 EIF1 GRPEL1 RND1 CISD1 NECTIN2 ARCN1 DHX36 HSD17B11 PRKCH VPS37A ZFP91 CYCS BRIX1 PPP1R12A LRRFIP2 MED10 VCP KPNA4 SLC29A1 NQO1 EMP1 IFNGR1 SOX17 RAI14 CEBPZ ASXL1 RASGRP3 REST GBP2 DAPK3 ZFAND2A G0S2 SRSF3 GYPC MYO1C KPNA3 EIF4G2 GOSR1 AKR1C3 TSHZ2 TRIM56 NOP56 B2M CD99 KLHL5 FBXW5 PYURF ADAR PHF11 TMSB10 TNIP1 NUDC SF3B2 DOCK6 VPS4A HLA-F NAV1 PECAM1 SRGAP1 CLIC2 KRR1 IFI44L CRIM1 MRPS18C NFKBIB GCLM EFNB1 SGK1

Column: 13073_2026_1711_MOESM2_ESM.xlsx-celltype_markers-Cycling_lactocyte
Genes (1623): MTA1 RER1 DECR1 MFAP1 HDGF DDX23 FBXO9 TMEM203 ATP5MF MT-ND4 UGDH SRSF3 TRIB3 AHCYL1 CHEK1 GET3 MAD2L2 LAMTOR2 TMED1 TMEM237 NUCB2 RAB34 CTXN1 COXFA4 SF3B5 PLPBP VAV3 PRDX3 FHL2 TMEM54 WIPF2 NQO1 ANKRD13D RAD51C SP1 SRP9 NAP1L4 MRPL21 CCDC74A CHRAC1 TAF9 LCOR FMR1 KIF22 CBY1 GATA3 CPNE1 BOLA1 CISD3 PAF1 DDRGK1 NQO2 MRPS10 ELOC ACP1 UXT STAU2 CENPX RPRD1B GFRA1 STUB1 ROMO1 RNPEP RAB5B ARL6IP4 MGME1 CNOT6 TEX30 CUEDC2 CYREN BST2 OXR1 ADIRF ZDHHC6 CD2AP RAB5IF METTL9 RTN3 ILF3 CCDC57 DENR GON7 TUBB TEX264 HMGB3 YEATS4 TSTD1 THUMPD3 CKLF NME6 ARL16 TMEM106C GLO1 DCAF10 SACK1H RPN2 SRSF9 SIN3A SCCPDH KRTCAP3 ANKRD30A TMEM138 MKI67 TPX2 CCDC117 NUSAP1 RALY ANKRD39 HAUS1 SRPK2 PTMS KIF20B G6PC3 TMBIM4 ASF1B BAX NDE1 SMARCC1 NFIA POLD3 TRIM37 MRPL28 GPR160 TMEM97 PTPN11 LAMTOR4 CENPA MGMT MORF4L2 ZNF217 CEP57 GRHPR JTB FAM174C UBE2C PRKDC UBE2V2 CHCHD3 DAG1 HMGN1 GPN3 COQ4 ITGB3BP CENPK MRPL12 MRPL15 SNF8 DEK ECI2 RHPN1 PIGF FANCI GMPPB RMI2 CERS4 TCEA1 SLC25A11 SAE1 ZCRB1 QPRT KHDC4 TSPAN5 LYSET EVA1B HMGN2 TIMELESS LMF2 IARS2 TBX3 CIAO2A CMBL NUTF2 SFXN1 NPEPPS SAC3D1 SLC25A17 CAPS CCDC124 NDUFAF8 CUL3 KIAA0040 C11orf58 SMC3 VPS29 MAP3K1 ICMT AKT1 ADNP ACTL6A C1orf21 SMIM22 NABP2 SIAH2 MAL2 TPR NDUFB1 ADIPOR2 DPM2 CEP15 C21orf58 SLC44A1 CKS1B TOPBP1 SKIC8 NUF2 MRPL57 SMPD4 QSER1 LSM7 BAZ1B KIF23 GRINA MZT2B RSRC1 HNRNPUL2 NENF KRT18 ENOPH1 AK4 CCNB1 MRPL58 C22orf39 HP1BP3 MT-ND1 SELENBP1 TUBA1B CPNE3 MCRIP2 IFT27 PTPN18 MICOS13 PRLR STRBP UBL4A PTGR1 RRM1 RPA3 POC1A ASPH DCPH1 CLPP WWP1 TROAP RAD9A VPS25 MYB TRPS1 MVB12A UCHL5 PXMP4 LY6E SNCG ZFTRAF1 DLG5 ESRP1 HOXB2 SREBF1 ACBD6 TOMM5 SELENOP RABIF SMIM19 MAPT PEX11B CDCA5 BCL7C GCHFR RAE1 RITA1 MRPL14 ANP32B RHOBTB3 SDHAF2 CEP55 ERH MCM3 BSPRY ALDH7A1 DIDO1 EI24 BABAM1 TNNT1 BRI3BP MTCH2 TYMS TBC1D9 CASP8AP2 SLC39A6 PDRG1 VEZF1 MRPS11 TSNAX DNAJC1 RBX1 RRM2 TRIAP1 ANTKMT NT5DC1 VBP1 PRPS2 COA4 ADK NDUFS3 AP1M2 GANAB POGZ CRIP1 CHLSN UQCRC1 ESR1 MRPL18 YIPF6 RMDN1 ADSS2 NELFCD SURF2 EIF6 TULP4 LRRCC1 DUT TCEAL1 TIMM50 RAB3D HELLS SUZ12 GSE1 MRPL35 CALM3 JPT1 RBIS PTRHD1 ERBB2 SF3B3 PAFAH1B3 NBN COX6C TMEM14C ASPSCR1 THUMPD1 PRADC1 SPCS2 ATL3 GEMIN7 BMPR1B BCAT2 BSG NEK2 GALE PPA2 KHSRP CDK1 NDUFS8 MGAT4A SKA2 LRRC45 OIP5 SLC71A2 CENPW YWHAB CKAP5 NUP210 TPD52 EFHD1 RAC3 MSRB1 SWI5 ANAPC11 TMEM98 DYNLL2 POLE3 TSPAN15 NDUFA11 NPDC1 RNF141 FAAP20 ATOX1 MXD3 COX7A2 CLTC MRPS7 SLC66A3 LRBA NDUFA2 KRT10 HNRNPH1 THAP7 KNSTRN REX1BD CDC20 ATP5PF CENPH ATP5ME MT-CO3 BRK1 EXOSC8 PPIH ATP6V1H CTCF CRACR2B EHMT2 FUCA2 FEN1 ZNF688 MPHOSPH6 THOC3 GLRX5 RHNO1 RHOD LAMTOR5 GTF2H5 HSBP1 REEP6 ITGAE CRIP2 SPC25 KAT6A VRK3 TIMM10 STAU1 MZT1 MAPK3 CDCA3 MDK CTBP1 HMGCS1 BORCS8 GLOD4 DESI2 POLR3K MIS18BP1 EIF2AK4 DTL RHEB NUDT1 JKAMP TSPAN13 YAF2 DNTTIP1 SMUG1 RAD51AP1 NHP2 UBL5 PCLAF PPFIA1 ODF2 GSTO2 PIP CNFN TP53I13 CALM1 UTP23 RUVBL1 RUVBL2 AGTRAP DAZAP1 TMEM134 ERI3 TUBG1 FBXO21 MED19 NUDCD2 GCAT CENPN FIBP ROGDI SHMT2 PTGES3 PDXDC1 CHURC1 CD9 SMIM7 EIF4EBP1 ELAVL1 ZFP91 ZWILCH ENPP1 ENSA SIGMAR1 TIMM23 KPNA2 GALNT7 UQCR10 IMPA2 TCERG1 SIVA1 ANP32A MYCBP PABPN1 PPP1CA BRMS1 ZNF428 SNRPG NDUFA13 C12orf75 DPY30 NDUFA7 CENPM GTSE1 SUCO COX6A1 RBM4 H2AX TRIM28 ATP5IF1 UHRF1 MRPS34 COA8 IFT22 TPRKB COMMD4 MTDH NUDT8 TIMM10B CRB3 ZNF106 NOSIP MPC2 MMAB FOXA1 TMEM245 PMM1 MCCC2 TMEM120A ACAT2 PLP2 NEDD8 HNRNPUL1 FAM174A NAXE TUSC2 TP53 MACROD1 MT-ATP6 CS BAD SLC25A39 TMEM68 SGO2 COMMD7 CNPY2 RBM14 ZG16B MIF4GD NDUFS7 CYB561D2 OARD1 SUDS3 SQLE SRP14 MICOS10 FH ATP5MC1 NAA50 DPCD TNRC6C CHAF1A C2orf69 DBI BET1 RASSF7 HMGB1 SEPHS1 EMC4 PNKD PPP2R5A HACD2 DCXR MB NHERF1 HACL2 ASPM UBE2N PLAAT4 ZNF664 STT3B NDUFB3 DCTN3 SLC52A2 ALYREF GGH BLOC1S1 PA2G4 CCNB2 NASP MPC1 AUTS2 HAT1 TFAP2B NUDT2 PARK7 ISYNA1 SMG7 RPS6KB2 B3GAT3 KRTCAP2 GEMIN6 TSEN15 NSMCE2 PSMA3 UQCC3 PPIA FDFT1 ATAD2 RPP21 RWDD1 UQCR11 XTBD1 GPSM2 ISCA2 ANLN H3-3A ARPP19 NME3 DHCR24 CMC2 KMT5A POLR2H CARHSP1 THOC6 NET1 TALDO1 TMEM107 PHB1 TPM3 CFAP298 MRPL42 CACYBP SAYSD1 BUD31 SRD5A3 ANAPC5 CENPL MRPS16 MRPL23 AFF3 PREX1 VCF1 SOD1 ISOC1 MRPL43 CHCHD1 IFITM1 SMC1A THEM6 LAGE3 GTF2H2 TRAP1 HACD3 PSMA4 NDUFB4 TK1 NFATC2IP RCN2 MED30 DNMT1 NDUFB10 TESMIN DRAP1 FN3KRP PUF60 PSMD10 SLC35A3 BRCA1 NDUFAB1 SAMD1 FADD ARL3 POLR2J TTF2 TPRG1 LRRC26 NOP56 PSMB6 TRPT1 CWC25 CCS CAPRIN1 GUSB CBX1 GSDMD SLBP NUDT22 CAMK2N1 C8orf33 FAM110A RPP30 SPDEF MRPL48 ABHD12 CUTA NDUFC1 MOSPD3 NICOL1 POLD2 ARID1A SNAPIN MT-CO2 PLAAT3 NCOA2 NDUFAF3 LBR GNPNAT1 SFT2D1 CEBPZOS DDAH2 DUSP4 MRPS26 SLC25A5 CYB5A IRX5 SPTSSA FASN DDX39A TCEA3 PET100 SEC11A RPA2 CREB3L4 CCND1 TIMM8A DYNLT2B DTYMK CALM2 PLEKHF2 MT-CYB NUDT16L1 RAMP1 SNRPF BLVRB MRPL17 PYCR2 IPO9 MIMS2 ARPC1A SUPT16H SNRNP35 TACC3 ZNRD2 PTBP1 H4C3 PRR15L SLC25A3 RNF5 GOT1 CERS6 HLTF DHX30 MRPL34 TRAPPC6A SMC2 INIP YTHDF1 VKORC1L1 HES4 HILPDA SLC2A4RG TMA7 NME1 RNF168 TBL1XR1 CLDN7 HINT2 EMC9 TFAP2C TTC39A CEP20 RSF1 S100A13 RPS27L PRRG4 PFDN6 GSS LMNB1 MSRB2 ARV1 ISG15 PITX1 BDP1 SYNE2 RAB4A SCD SSBP1 NAP1L1 ATP5PD POP5 UQCRQ MGST1 THSD4 SRSF10 PPP1R7 LNPK CXCL14 TOMM40 FKBP3 NDUFA10 ACYP1 HMMR NPRL3 MYO6 CCDC14 H2AJ SMAD5 STMP1 RPL26L1 EIF4E PCNA SERF2 COX20 VKORC1 FBXO5 IMPDH1 MRPL55 WEE1 ARFGEF3 CENPB TUBB4B BUB3 KNOP1 POLR2F SYCP2 ZDHHC24 TUFM RMND5B TP53I11 PPME1 ECM1 TIMM17B NUP107 FBXO22 RBM8A NUP62 C1orf35 SORT1 MPHOSPH9 MND1 NIT2 TAF15 SORD PSMG3 CDC5L CASP6 TOMM70 YIF1B CINP AHCY AGR2 BOLA3 HMGXB4 SMARCE1 CSNK2A1 MRPL27 ATF7 FAHD1 AZIN1 MRPL22 PPP1CC XPO1 AARD CKAP2 COX8A SERTAD4 ABHD11 SLC39A3 PSMD9 PSIP1 NDUFA3 TSN MYBL2 RFC2 DNAJA4 BARD1 LAPTM4B NDUFA6 RFC3 RBBP7 BRD8 RAB1B MUCL1 RAB3IP APOO MCM7 EPCAM PIN1 NSUN5 ISOC2 GPATCH2 AGR3 OCLN TMBIM6 STARD10 PRDX2 RAD1 GNAS H2AZ1 GADD45GIP1 CETN3 COX17 CNIH4 MIS18A ECT2 NUP153 FLAD1 RPS15 HSP90AA1 BLVRA DPM1 MEA1 RABL6 MT-ND5 CCDC137 LSM5 SDHC MYEF2 KLHL42 IDI1 PLPP5 PANK3 IFI27 TIMM13 PKMYT1 HSPE1 PYCR1 PSMA2 NUP50 FAM91A1 RHBDD2 CCNA2 EIF3H SNRPA PDAP1 NFYB CENPF TMEM223 ADISSP GGCT ZFYVE21 GPX4 DNAJC9 OXLD1 AK6 EZR MTX1 MSI2 SPATA33 HCFC1 CNOT9 POLR2K CLSPN METRN PEBP1 ELP6 RIDA DDT SET NDUFB11 SLC39A9 SACK1D SNRPD1 SIGIRR PIP5K1A LSM8 EHF CBR3 UBP1 AURKAIP1 PRC1 CDK2AP2 TRMT112 GMCL1 CDC25B COMMD10 COPRS OCEL1 EMC6 KIF9 TMEM230 FDPS CCT2 TSFM RNF34 NAA20 HNRNPA3 ARL6IP1 FAM111B HNRNPF SHARPIN RBBP8 CDK16 SYPL1 MAP7 DCP2 HOOK1 INAFM1 KRT8 ARL2 RPS6KA5 ADAM15 ATP6V0E2 SMIM14 UBE2S FAIM GGPS1 HSPB1 DHX9 C12orf57 PAICS NUCLEOLIN IFT43 PKP4 MLLT6 MBOAT7 CHMP4A ZFPL1 MIEN1 RPA1 ZNHIT3 TIMM8B MRPS28 COPS6 IRX3 ORMDL2 COA3 MRPS25 TUBA1C COX16 UFD1 TMEM41B LARP1B BANF1 SUMO1 PRPSAP1 VPS28 CKB AZGP1 SUMO3 DNALI1 AP2B1 BEX3 SCYL2 HNRNPR TMEM160 ZNF703 SPPL3 MRPS14 PTPMT1 NELFE EBP PAK4 HIRIP3 ATP5F1E DHX29 HMGB2 TMX2 FAH NDUFV3 C17orf58 CXXC5 MAP3K20 TMA16 FLNB NUP37 COA1 NUCKS1 IFI6 VDAC3 GPAA1 VCF2 NCAPD3 YWHAG FMC1 PLEKHJ1 PIAS3 PTTG1 NUPR2 POLE4 ENY2 DKC1 TMCO1 SLC30A5 HSD17B10 CHCHD5 TOP2B GOLPH3 INO80E MTLN LMNB2 MED1 KPNB1 DGCR6L RETREG2 UBE2K COPS5 RANBP1 PRKAR2A FNTA PSMB3 SNRPD2 CSE1L SP3 FSAF1 ARPC5L ANAPC15 THOC7 FOXM1 AR PSD3 MT-CO1 YWHAZ LTAP1 IFI27L1 NTPCR GPANK1 PDS5A SRRT GINS2 TCEAL3 CHMP2A MRM2 BCAS4 COMTD1 CGGBP1 CLNS1A SKP1 SUMO2 COX14 PIK3R3 RRP36 HPRT1 CTTN HEBP2 RMND1 NMRAL1 LSM4 DCTPP1 RAB11FIP1 APEH SPINT2 ATP5MC2 UQCC5 PPM1G PSMD4 CBX5 MGST2 MZT2A TAF2 IMMP1L ZNF281 GSTM3 PIH1D1 MKKS EEF1E1 PCBD2 ILKAP ECI1 NUBP2 GID8 RCC2 DCAF7 SCGB2A2 MRPS18A CDCA4 FLOT1 MRPL9 CHCHD2 TMEM242 TOP2A AP2S1 H1-10 NDUFB6 UHMK1 EEF1D PTDSS1 CDKN1B ING2 THOP1 UQCC2 MRPL13 TECR NDUFAF6 RBM47 ILF2 HYI ATP5MJ ELOB SELENOW NDUFS6 CBX3 AP1S1 ABRACL PTOV1 IRF2BPL ATP5F1D TASOR2 IPO7 PIGT NFIC PSMA7 SRSF6 PPP6R3 COQ7 PRDX6 PMVK GPD2 HAX1 MRPL41 SPATS2 POP7 AIMP2 CENPU MAD2L1 SMYD3 TIMM17A NSL1 PIGX COX5A TMEM18 EIF2AK1 CDK5RAP2 PCM1 SLC33A2 C2orf76 ITGB1BP1 SGK3 CASZ1 RFC1 CKS2 NDUFB9 ZWINT ABCD3 NSMCE1 LRR1 AP2A1 OGFOD3 ERBB3 SSNA1 MAZ CTSF HMG20B TMEM181 NAE1 NT5DC2 TRAPPC2L TMEM11 TMEM9B STRN3 DYNLL1 WBP11 SAR1B PSENEN MAST4 PPDPF PATZ1 BCAP29 SPR GRB7 MAPK13 KCNE4 LYRM2 DBF4 MRPL45 CDK4 GFER HES6 IER3IP1 BIRC5 HIPK1 SNRPE EXOSC4 ELP2 PRDX5 MRPL24 PRELID3B POLR2E ZDHHC12 WRNIP1 PFDN4 MCM4 PSMC3 ORC6 TCAF1 VTA1 NTHL1 AKAP1 UBN1 H1-0 MRPL49 POLR3H RAD21 MYL6B SMARCA2 MLST8 RALGPS2 ITPRID2 RACGAP1 MANBAL MAGOHB ZNF706 XRCC5 SLC35D4 PDS5B SRPK1 CCDC167 GOT2 TUSC1 DCK RAB13 PHF19 ANP32E PIGM TCEA2 DNPH1 PAXX UBE2I ANAPC13 ARMC1 CDS1 ECHS1 MFF ARF5 SNRPC STAG1 KIF16B GSPT1 LSM2 TMEM14A HAGH MIF ALG8 PARP1 FKBP4 TSC2 ETFB FARSB AIG1 DHCR7 ARRDC1 EPHX1 MRPL40 EMP2 F12 VRK1 ATIC REEP5 DDX46 MLPH LYPLA1 NDUFC2 PRPF6 NONO EXOSC5 BORCS7 SUGP2 COIL FAM217B JPT2 SCAMP1 DHFR SUSD3 ZSWIM7 ACTR6 PDZD11 HDAC2 NR2F6 RFC4 MRPS33 LRRC58 FLYWCH2 MLEC TNPO3 CETN2 GET1 PXMP2 ERGIC3 ADRM1 EZH2 MSL1 SLIRP ELOVL5 PNKP CHPT1 NR2C2AP TMEM128 ZMYND8 TBCA USP1 PBX1 LUC7L2 TFF3 PRRC2A TMEM258 AP3S1 MTA3 SNRNP25 DSP CSTF1 HDDC3 PHGDH PARD6B MOCS2 IRX2 CYC1 SHTN1 ERG28 RCOR3 SPCS1 DSN1 NUDT14 TM2D2 NTAQ1 SNX5 TXN2 HIGD1A CLDN3 PCMT1 CD151 PIN4 UBE2T HAGHL MCM6 DNAJA3 ATF6B CSNK2B GALNT6 PBK NME4 SCOC FUNDC1 SCUBE2 AKR7A2 MORN2 PILRB DENND1B AAGAB SMIM29 TSR2 LLPH CHID1 PKIB RUSC1 BMI1 NDUFS5 USP7 RERG ERLIN2 CDH1 PPP4C EXOSC3 UBAP2 DHTKD1 ACLY HIBADH PTMA ISG20L2 DYNLT1 GFUS STMN1 SLC39A4 VPS35 RPS2 KCTD3 HMCES SEC22C PSMG4 PYM1 MRPL51 SMC4 SELENOH SNAP29 ZMAT2 MED21 PDCD4 NDUFA8 TARDBP TFF1 PRR13 HMGN3 UQCC4 SGO1 PHPT1 RBBP4 NUDT21 PGP BCKDK GTF3C6 KIF11 TPI1 HINT1 SYNE4 RNASEH2C RBMX PPP1R16A MELK P4HTM SCAMP3 GGCX COPS9 METTL26 TMEM14B LRATD2 PCBD1 MTHFD2 CD320 SNRPB NSD2 TMEM9 MRPL11 VAPB ARHGEF35 MRFAP1L1 FAM111A SMIM10L1 HADH DYNC2I2 TMEM254 SPOPL GAMT UNG AURKA NAA38 POLR2L SLC25A1 GNA11 TRIP6 CDCA8 PPP3CB RSBN1L MRPS23 PCGF2 CISD2 S100A1 PRXL2A SNRPD3 ANAPC7 CASP2 LCMT1 ARFIP2 POLR2G COA6 TXNDC17 TMEM141 NCAPH2 POLR2I PSMD14 LASP1 REPIN1 GLRX2 BCL2L12 LSM6 PCBP2 RAN PLA2G12A CYB561 SDR39U1 MTX2 MCRS1 SVIP LIG1 COX7B C8orf82 CCDC34 NPM3 KIF4A COMMD3 TRIM24 NDUFB2 TNPO2 CA12 FIS1 TXNL4A SSRP1 ARHGAP35 GUK1 CSTF3 PUM2 RTF1 BCAM XBP1 HNRNPAB SLC50A1 GSTZ1 LSM1 SUMF1 AURKB TZMP1 IGFBP2 NSMCE4A RNF187 HNRNPA2B1 CDKN2D AAMDC MACROH2A1 PKP3 SMS ZNG1A MTCL2 SRSF2 CMC1 POGK SLC2A10 DEGS2 GMNN NDUFA12 CRABP2 LSM3 TMED2 PRKRA TMEM183A CCP110 NHERF2 ENAH COX19 TMPO PMF1 MRPS30 HRAS TCF19 NSD3 H2AZ2 CDKN3 TPGS2 TAF11 RNF114 TMEM205
